Source: Rummagene, which extracts columns of genes from supplementary tables. Genes are given as human symbols even where the study used another organism, and not in the table's order.

Genes (13): CD274, LGALS3, PDCD1, RPS20, CD276, TIGIT, HPRT1, TNFRSF14, LGALS9, GAPDH, PVR, BTLA, TBP
Column: vlag048_supplementary_data.docx-0-Gene

Genes (10): TBP, GAPDH, PVR, TNFRSF14, HPRT1, CD274, RPS20, BTLA, TIGIT, CD276
Column: vlag048_supplementary_data.docx-0-Protein

Genes (10): IL7R, CD274, PTPRC, CD8A, PVR, CD4, NCAM1, TIGIT, BTLA, TNFRSF14
Column: vlag048_supplementary_data.docx-2-Target

Paper: PMC13597113
